Source: Rummagene, which extracts columns of genes from supplementary tables. Genes are given as human symbols even where the study used another organism, and not in the table's order.

Genes (5): EFNB2 F2RL1 GAPDH P4HA1 THBS1
Column: 41598_2023_Article_47096.nxml--Gene
Caption: from the hippocampus using Trizol® reagent and its quality and concentration were evaluated using **1**  The primer sequences used for PCR amplifcationTHBS1ReverseEFNB2P4HA1F2RL1GAPDH

Genes (67): ALK APP ATRX AXL BACH2 BCL2 BCL2L11 BNIP3 BRAF CASP8 CD40 CDKN2A CFLAR CYLD DIABLO DNMT1 EGFR FADD FAS FASLG FLT3 GATA3 HAT1 HDAC9 HSP90AA1 HSPA4 ID1 IDH1 IDH2 IPMK ITPK1 KLF9 LEF1 MAP3K7 MAPK8 MLKL MPG MYC MYCN OTULIN PANX1 PLK1 RIGI RIPK1 RIPK3 RNF31 SIRT1 SIRT2 SIRT3 SLC39A7 SPATA2 SQSTM1 STAT3 STUB1 TARDBP TERT TLR3 TNF TNFRSF1A TNFRSF1B TNFRSF21 TNFSF10 TRAF2 TRIM11 TSC1 USP22 ZBP1
Column: 41598_2023_47096_MOESM8_ESM.xlsx-Supplementary_Table_S1-Gene
Caption: in arachidonic acid metabolism, ribosome, oxidative phosphorylation, and parkinson’s disease (Fig. 3A and Tab **S2**)  Supplementary Tables

Genes (94): ABL2 ACSL4 ACTA2 ACTC1 ADAMTS1 AGPS AKAP12 ANO6 APCDD1 APCDD1L APLN APP ASPH ATP13A3 AXL BASP1 CAP2 CAV1 CAV2 CCND1 CHST15 CLIC4 COL10A1 COL4A1 COL5A1 CSF2 CSTA DCBLD1 DEFB1 DES DSE DSG2 DUSP6 EFNB2 EFR3A ERRFI1 F2RL1 FAM3B FERMT2 FHL2 FKBP10 FKBP14 FKBP9 FLNA FN1 FOXF2 FST GNA12 HAS2 HEYL HTRA1 HYOU1 IGF2BP2 IL1RAP IL6 INHBB IPO7 ITGA3 LAMC2 LATS2 LCN2 LIMA1 MATN3 MME MYBPH NID1 NT5E P4HA1 PDIA6 PHLDB1 PI15 PLAU PPFIBP1 PTPRZ1 PXN RAI14 S1PR3 SEMA3C SLC16A2 SLC39A10 SLURP1 SPP1 STC2 TGFBI TGM2 THBS1 TNFRSF12A TPM1 TRIM32 TSC22D2 TTYH3 VEGFC YEATS2 ZNF281
Column: 41598_2023_47096_MOESM8_ESM.xlsx-Supplementary_Table_S5-id
Caption: in arachidonic acid metabolism, ribosome, oxidative phosphorylation, and parkinson’s disease (Fig. 3A and Tab **S2**)  Supplementary Tables

Genes (15): ACTA2 ACTC1 APCDD1 DEFB1 EFNB2 F2RL1 FERMT2 FST LAMC2 MME P4HA1 PTPRZ1 SPP1 STC2 THBS1
Column: 41598_2023_47096_MOESM8_ESM.xlsx-Supplementary_Table_S6-id
Caption: in arachidonic acid metabolism, ribosome, oxidative phosphorylation, and parkinson’s disease (Fig. 3A and Tab **S2**)  Supplementary Tables

Paper: PMC10663615
